Paper: PMC5670221
Source: Rummagene, which extracts columns of genes from supplementary tables. Genes are given as human symbols even where the study used another organism, and not in the table's order.

Column: 41467_2017_1183_MOESM5_ESM.xlsx-Sheet1-Supplementary_Data_3_Comparisons_of_metrics_that_define_each_supertype_across_populations_of_guppies
Caption: identical PBR amino acid sequences within an ST (Supplementary Fig. 5 and Supplementary Data **3**)  Supplementary Dataset 3
Genes (10): CD82, CRYBG1, DENND2B, KLF6, MMP11, RECK, SDCBP, ST13, ST14, ST7
